Source: Rummagene, which extracts columns of genes from supplementary tables. Genes are given as human symbols even where the study used another organism, and not in the table's order.

Genes (12): ATOH8 CMBL GAPDH GDPD2 IRF8 MAFB NEGR1 POLQ RBMS3 RPL23 SKA3 TMEM119
Column: mmc1.pdf-0-Primers

Paper: PMC13671033
